Paper: PMC10209269
Source: Rummagene, which extracts columns of genes from supplementary tables. Genes are given as human symbols even where the study used another organism, and not in the table's order.

Column: 11033_2023_8464_MOESM1_ESM.xls-S2_Table-Symbol
Caption: Supplementary file1 (XLS 8691 KB)
Genes (72): ADO, AGPAT1, APOBEC2, ASIC1, ASPN, BAG3, CALR, CFAP99, CHORDC1, CSTA, CYYR1, DNAJA1, DNAJA4, DNAJB1, DNAJB5, DPP10, EMC6, GABRA3, GFPT2, GFRA4, GINS2, GSX1, HERPUD1, HR, HSD17B1, HSP90AA1, HSPA2, HSPA4L, HSPA5, HSPA8, HSPB8, HSPH1, ID1, IFITM1, IGLL1, IL17REL, JMJD6, KAT2A, LDAF1, LGALS8, LY86, MACROH2A2, METTL27, MUC22, NANOS1, NKAIN3, NRN1, OGN, P4HA2, PHLDA2, PLK3, POFUT2, POMC, PPP1R10, PRL, PTGES, RALGAPA2, SC5D, SENP1, SOSTDC1, SOX17, STAG1, TBX18, TBX22, TECR, TMEM259, TP53INP2, TPM4, VIPAS39, ZBTB16, ZDHHC2, ZMYND11

Column: 11033_2023_8464_MOESM1_ESM.xls-S3_Table-Gene_Symbol
Caption: Supplementary file1 (XLS 8691 KB)
Genes (44): ANKRA2, BIVM, BLCAP, CCDC126, CCNB3, CDK5R1, COG4, CSPG5, CSRNP1, CUEDC1, CXCL14, FERMT2, GNAT3, IFFO1, ITIH2, KBTBD4, MACF1, MAPKAP1, MC5R, MTFP1, MUC13, NRP2, NSG1, P2RX2, PHF6, PIGC, PITX2, PRR5L, PRRG1, RCBTB1, RNF128, SCAMP3, SGCG, SKP2, SLC16A9, SMPD3, SZRD1, TUBD1, USP25, USP9X, WWP1, ZBTB46, ZMYND11, ZNF207

Column: 11033_2023_Article_8464.nxml--Gene
Caption: (GH), Proopiomelanocortin (POMC), and Heat Shock Protein 90 kDa Alpha Family Class A Member **1**  Primer sequences used for qRT-PCR transcriptome validation of chicken differential expression between heat stress and thermoneutral conditionsGHPOMCHSP90AA1RPL4BAG3HSPA2HSPH1
Genes (6): BAG3, HSP90AA1, HSPA2, HSPH1, POMC, RPL4
